Paper: PMC7318080
Gene lists read by software from the paper's tables and supplementary files (Rummagene). Names were converted to human gene symbols, whatever the organism studied; row order is not kept.

Column: oc0c00229_si_002.xlsx-Table_S2-Target
Caption: oc0c00229_si_002.xlsx
Genes (9): ADORA2A, AGTR1, AR, CAMKK2, CDK6, KDR, PPARG, SCN9A, TBXA2R
